Gene lists read by software from the paper's tables and supplementary files (Rummagene). Names were converted to human gene symbols, whatever the organism studied; row order is not kept.

Genes (7): STIM1, STIM2, TRPC1, TRPC3, TRPC4, TRPC5, TRPC6
Column: cells-09-00047.nxml--Protein
Caption: and RT-qPCR quantification were performed as previously described [11], using the primers listed in **Table 2**  List of primers used for RT-qPCRRPL32YWHAZTBPSTIM1TRPC1TRPC5

Paper: PMC7017140
